Paper: PMC12302270
Source: Rummagene, which extracts columns of genes from supplementary tables. Genes are given as human symbols even where the study used another organism, and not in the table's order.

Column: cbm-22-07-854-s003.pdf-0-ADA
Genes (9): CCL19, CCL2, CD4, CXCL9, GZMB, IL6, NCR1, TNF, VEGFA

Column: cbm-22-07-854-s003.pdf-0-ADGRG1
Genes (10): CCL20, CCL8, CD40, CX3CL1, DCN, GZMH, IL13, IL7, NOS3, TNFRSF12A

Column: cbm-22-07-854-s003.pdf-0-ANGPT2
Genes (10): CCL13, CCL3, CD5, CXCL10, FASLG, HMOX1, IL18, KIR3DL1, PDCD1LG2, TNFRSF4

Column: cbm-22-07-854-s003.pdf-0-CAIX
Genes (8): CD244, CD83, CXCL12, IL33, LAG3, MMP12, PGF, TNFSF14

Column: cbm-22-07-854-s003.pdf-0-CASP-8
Genes (9): CD27, CD8A, CXCL13, IL10, IL4, LAMP3, MMP7, PTN, TNFSF10

Column: cbm-22-07-854-s003.pdf-0-CCL17
Genes (7): CD28, CRTAM, CXCL5, GZMA, IL5, TEK, TNFSF12
